Paper: PMC13747869
Gene lists read by software from the paper's tables and supplementary files (Rummagene). Names were converted to human gene symbols, whatever the organism studied; row order is not kept.

Column: Table4.docx-0-symbol
Genes (49): AHR, DPP4, AR, CDK2, ESR2, CASP3, CA2, NCOA1, CYP3A4, TNF, VEGFA, SLC6A3, CHEK1, APOB, RXRA, RXRB, EIF6, IL6R, IL1B, BAX, FOS, ADRB2, CAV1, ICAM1, LDLR, DRD2, MAPK14, NCOA2, PPARG, RELA, IL4R, PGF, CAT, HSP90AA1, ESR1, CCNA2, TP53, STAT1, GSK3B, IGF1R, PTGS2, EGFR, KCNH2, KDR, ECE1, PTGS1, CDKN1A, VCAM1, RHOA

Column: Table4.docx-0-symbol_1
Genes (49): ALOX5, GSS, MAPK10, TGFB1I1, PLAU, P4HB, MT2A, GCLC, CTSD, TOP1, PLAT, ABCB1, CASP9, MKI67, PPARA, EDNRA, CYP19A1, TFF1, ACE, GADD45A, ABCG2, RAD51, POR, CYP21A2, FASLG, LPL, CCL2, IL2RA, CD36, PGR, ACHE, PPARGC1A, BARD1, GRIN1, COMT, GH1, GHR, CREB1, ADH1B, BAP1, EP300, IL1A, TPI1, TRPM2, HP, FASN, AKT1, ADH1C, HAS2

Column: Table4.docx-0-symbol_2
Genes (49): PRKCB, HMOX1, EGF, ELK1, ERBB2, GSTP1, CYP1A2, RAF1, ODC1, BCL2L1, PRKCA, HIF1A, BIRC5, MYC, RB1, CCND1, THBD, F3, CDK1, CASP8, RUNX1T1, BCL2, MMP1, HSPB1, IFNG, NQO1, MPO, CXCL8, MMP2, ACACA, SERPINE1, NFKBIA, CCNB1, CYP1A1, TYR, SOD1, TOP2A, MMP9, MMP3, SELE, GJA1, IL10RA, CYP1B1, COL1A1, MAPK1, HSPA5, NR1I2, NFE2L2, CD14

Column: Table4.docx-0-symbol_3
Genes (25): GSTM1, CHEK2, CD40LG, CXCL2, PON1, ACP3, RASA1, E2F2, CLDN4, HK2, ERBB3, CXCL10, SPP1, IGF2, IRF1, PPARD, IGFBP3, E2F1, COL3A1, RUNX2, CXCL11, RASSF1, HSF1, PARP1, CHUK
